Gene lists read by software from the paper's tables and supplementary files (Rummagene). Names were converted to human gene symbols, whatever the organism studied; row order is not kept.

Genes (20): C5, POLR3H, POLR3E, C12orf57, C3, C2, C4A, C7, C9, POLR3F, TBL1XR1, SUPT20H, CKLF, CD82, C6, BBS9, MIEN1, POLR3G, PLAC8, NUCLEOLIN
Column: 12885_2021_Article_8174.nxml--Sl_No
Caption: We next examined the L**1**  The details of patients used in this studyC1C2C3C4C5C6C7C8C9C10C11C12C13C14C15C16C17C18C19C20C21C22C23C24C25C26C27C28C29C30C31C32C33C34C35C36C37C38C39

Paper: PMC8161598
